Paper: PMC9328024
Gene lists read by software from the paper's tables and supplementary files (Rummagene). Names were converted to human gene symbols, whatever the organism studied; row order is not kept.

Column: s5_file_elac006.xlsx-Type1_EoPE-Name
Caption: Click here for additional data file
Genes (491): A1CF, ACIN1, ACP1, ACP3, ACVR1C, ADCY6, ADGRL2, AFTPH, AGGF1, AIFM1, AKAP3, AKAP7, AKIRIN2, ALX1, ANAPC10, ANAPC5, ANGPT2, ANXA2, APBA2, AQP1, AREG, ARID3A, ATP5IF1, ATP5PF, ATP6V1B1, ATR, AVPR1B, BAG4, BATF, BBS4, BCAP31, BCL10, BECN1, BIRC7, BLM, BMAL1, BMP3, BMP4, BTG1, BUB1, BYSL, C10orf88, C11orf68, C1orf174, C6orf47, C8orf48, CA2, CABLES1, CABP2, CACHD1, CACNA1A, CACNA1C, CADM1, CADPS, CALB2, CALR, CAMK1, CAMP, CAP1, CARD14, CARD8, CARD9, CAV3, CAVIN2, CBFB, CBR3, CCDC116, CCKAR, CCL18, CCL2, CCR9, CD244, CD27, CD58, CD99, CDH24, CDK5RAP3, CDYL, CENPU, CHN1, CHRM1, CHRNA1, CHRNB1, CLOCK, CNOT6, CNPY4, CNTNAP4, COG5, COL4A3, CPNE7, CREG1, CRX, CRY1, CRY2, CRYAA, CRYAB, CRYM, CSNK1G2, CST7, CTNNBL1, CTSC, CXXC1, DACT1, DAPK3, DBP, DCK, DCTN2, DDB1, DDB2, DDR1, DDX19B, DEPP1, DHFR, DLG5, DLGAP4, DLL4, DNAJB1, DNASE1, DOCK3, DUS2, DUSP1, DYNLT2B, DYRK1B, ECH1, EDA, EIF3K, EIF4E2, EIF5, EIF6, ELF5, ELL, ELOA, EMSY, EPOR, ERP29, ESR2, ETV1, F11, F2, F2R, FAM107A, FCGR2B, FDPS, FEN1, FGD6, FGF18, FGF4, FGF9, FGFBP1, FKBP8, FKBPL, FLAD1, FLT4, FOLR1, FOXO3, FXR1, FXYD1, FYB1, FZD4, GAB3, GABBR2, GABRB1, GADD45B, GAL, GBF1, GCGR, GDA, GDNF, GGA2, GHSR, GLI1, GLUD1, GNL3, GOLGA2, GOLGA3, GOLGB1, GOSR1, GOSR2, GPAA1, GPBP1L1, GRK1, GRM6, GRM7, GRM8, GRP, GUCY2D, H1-1, H1-5, H2AC4, H3C3, H4C1, HCFC1R1, HDLBP, HHEX, HIP1R, HIPK1, HIVEP3, HK2, HMG20A, HNRNPH3, HOXB1, HOXB4, HTR2C, ICAM2, IDH3A, IFI16, IFNAR1, IFNGR2, IFT38, IKZF1, IL12RB1, IL13RA2, IL17RB, IL21R, IL2RB, IL6, INO80B, INPP5A, IRF2, ISOC2, ITGA3, ITGA7, ITGA9, ITGB8, KCNK15, KCNMB1, KCNQ2, KCTD13, KIF13A, KIFAP3, KLK3, KRIT1, KRT1, L1CAM, LAIR1, LAMA1, LAMA2, LAMA3, LDLRAP1, LGALS8, LHB, LIG1, LILRA3, LIPE, LRP10, LRP6, LRRCC1, LSM4, LSM7, LSP1, MADD, MAF1, MAFF, MAG, MAGED1, MAP4K4, MARCKS, MC3R, MCM4, MDH1, MED12, MED22, MED30, MEGF11, MEX3B, MITF, MLNR, MLXIPL, MMP14, MMP2, MSH6, MUSK, MYBPC1, MYF6, MYH9, MYL2, MYO7A, MYOZ3, NAE1, NAPA, NAV2, NECTIN3, NEK9, NEU4, NFU1, NGB, NIPSNAP1, NOP2, NOP56, NPNT, NPR2, NPR3, NPY, NR3C2, NRP1, NSG2, NUAK1, NUMBL, ONECUT1, OPRM1, OSMR, PAG1, PAK5, PALLD, PAPSS1, PARVA, PARVB, PBRM1, PDCD10, PDCL, PDE6G, PDHA1, PDIA2, PDIA6, PEX5, PHACTR1, PHGDH, PIGR, PIP5K1A, PIP5K1B, PJA2, PLA2G1B, PLA2R1, PLAA, PLCB2, PLCD4, PMPCA, POLI, POLR1G, POMC, PPBP, PPIB, PPP1CB, PPP4C, PRAM1, PRDM1, PRELP, PREP, PRKAA2, PRMT2, PRMT5, PROCR, PRP4K, PRPH, PRR13, PSG4, PSMB1, PSMB10, PSMD10, PTGDS, PTGER3, PTK6, PTOV1, PTPRR, QPRT, RAB3B, RAB5B, RABIF, RANBP2, RASGRP4, RBM23, RDH11, REEP5, REM1, RFC5, RIBC2, RIF1, RILPL2, RLN3, RND1, RNF139, RNF40, ROM1, RPL13, RPL8, RPS27, RPS6KA2, RTN3, RTN4, RUNX3, RUSC2, S100A11, S100P, S1PR1, SAAL1, SATB1, SAV1, SCAF1, SCAPER, SCARB1, SCFD1, SCT, SEC13, SEC61B, SERPINB13, SERPINB6, SERPINF1, SF3B1, SFMBT1, SGK1, SH3BP5, SLC22A4, SLC39A7, SLC8A2, SLC8A3, SMAD2, SMO, SNRPD3, SNX7, SORT1, SPAG9, SPOUT1, SPSB1, SSBP2, SSTR4, ST13, ST3GAL4, STAM, STIP1, STRN, STUB1, STX18, STX8, STXBP3, SUCLG2, SWAP70, SYNJ1, SYNJ2, SYT17, SYT2, SYTL2, TAOK2, TARDBP, TBCB, TCF12, TFG, TFPI, TFR2, TGOLN2, TH, TIMM50, TLR5, TLR7, TMEM147, TMOD3, TMPRSS6, TMSB4Y, TNFRSF17, TNFRSF4, TNPO2, TP53RK, TRA2A, TRAF3IP3, TRH, TRPC3, TRPC4, TRPC6, TSPAN3, TTC3, TTF1, TTN, TWF2, TXNL4A, UBE2Z, UBR5, UCP3, UFM1, UGP2, UQCRQ, USH1C, VPS4B, VTA1, WDR47, WHRN, WNK1, WNT2, WWOX, XPO5, XPO6, XRCC1, ZAP70, ZFP64, ZMIZ1, ZNF202, ZNF24, ZNF250, ZNF346, ZNF417, ZNF521, ZNF675, ZNF764

Column: s5_file_elac006.xlsx-Type1_LoPE-Name
Caption: Click here for additional data file
Genes (467): AANAT, ABCB1, ABR, ACAP1, ACE2, ACKR1, ACP6, ADA, ADCYAP1, AFF1, AGER, ALOX12B, AMH, ANKS1B, ANTXR1, ANXA1, ANXA11, AP1M2, AP1S2, AP3B2, APBB1IP, APBB3, APEH, APEX2, APOA2, ARHGAP9, ARHGEF12, ARL4D, ARMCX3, ASCL1, ATF5, ATG9A, ATP1A1, ATP5F1A, AVPR1A, BCL3, BIRC6, BMP2, BMP7, BMPR1B, BRAP, BRD8, BRME1, BRSK1, BTC, BUB1B, C1orf94, CA12, CACNB1, CACYBP, CALCA, CAMK4, CAPN2, CASP2, CBS, CCDC136, CCK, CCL13, CCL20, CCL25, CCL4, CCL7, CD14, CD151, CD19, CD2BP2, CD36, CD55, CD59, CD80, CDC42EP1, CDK5RAP1, CDT1, CENPT, CEP57, CEP76, CETP, CFDP1, CGN, CHD8, CHEK2, CHMP4A, CHRM3, CHRNA7, CHRND, CKAP5, CLEC3B, CLIC4, CLSTN1, CLTB, CMKLR2, CNGB1, CNNM3, CNTROB, COL17A1, COL4A4, COL4A6, COLQ, COPG2, CPNE6, CREB3L3, CSF1, CTNNBIP1, CTNND2, CTR9, CTSK, CXCL9, CXCR3, CXCR5, CYTH3, DAPK1, DARS1, DES, DHRS1, DIAPH2, DLK1, DLX5, DMTN, DNAJC13, DOCK7, DRD5, DST, DUSP16, DYNC1I2, E4F1, EAPP, EDN3, EIF2B2, EIF3D, ELAC2, ELOC, EPB41L1, EPHA4, EXPH5, F8, F8A1, FAM50B, FAP, FATE1, FBLN5, FBXW11, FBXW5, FFAR2, FGF17, FGF2, FGF5, FGFR2, FHIP1B, FNTA, FOXM1, FPR2, FRAT1, FSD1, FZD3, G3BP1, GABRB3, GABRG2, GALR1, GBP2, GCC1, GEMIN7, GFER, GFRA1, GFRA2, GHR, GHRHR, GIGYF1, GMFB, GNG4, GNGT1, GPBP1, GPD1, GPR26, GPSM3, GRK4, GRM4, GUCA1B, GZMA, GZMB, H3-3B, HABP2, HBEGF, HDGFL3, HECW1, HEY2, HGFAC, HHIP, HMOX1, HNRNPA1, HOXD4, HR, HRK, HSPA4, HTR6, HTRA1, IFT54, IGFBP2, IGFBP4, IGFBP6, IKBKE, IKZF3, IL11RA, IL13, IL31RA, IL36R, IL4R, ING2, INHBB, INPP4A, INSRR, ITCH, ITPR3, JAM3, KHDRBS2, KIF15, KLF5, KRT20, LBP, LEPR, LHX3, LILRB1, LIMS1, LIN7C, LMNB1, LNPK, LPAR2, LRP5, LRRC41, LRRC4C, LTB4R, M6PR, MAP1A, MAP2, MAP3K10, MAPKBP1, MAPRE2, MBD3, MC5R, MED13, MEF2A, METTL1, MIEF2, MIPEP, MLLT3, MMP25, MMS19, MSX2, MTMR9, MUTYH, MYCN, MYOT, MYOZ1, NAIP, NAXE, NCBP1, NCOA5, NECTIN4, NHERF4, NIPBL, NIT1, NKIRAS1, NOL4, NPFFR2, NPPB, NPPC, NPY5R, NR2F2, NR4A1, NSMAF, NT5E, NTF3, NTSR2, OCRL, OLFML3, OPN1LW, OXT, PA2G4, PAN2, PCBP1, PCDH8, PDCD5, PDE3B, PDE4A, PDE5A, PDHX, PDLIM4, PDZK1, PEX12, PEX14, PEX7, PGD, PHB1, PHOX2A, PIP4K2B, PIP4K2C, PITPNM2, PLEKHA4, PLOD3, PLPP2, PLXNA3, PLXNB3, PLXND1, PMAIP1, PMEPA1, PODXL, POLD1, POLH, POLR2G, POLR2K, POP7, POR, POU3F4, PPFIA2, PPHLN1, PPP1R1B, PPP1R2, PPP1R7, PPP2R2A, PPP6C, PRDX1, PRG2, PRIM1, PRKX, PRPH2, PRR14, PSG3, PSG9, PSMB7, PSRC1, PTGDR, PTGER1, PTGER2, PTGS2, PTPN5, PTPN7, PTPRG, PUM2, QRSL1, RAB22A, RAB5A, RABGGTA, RAMP1, RAMP2, RASA3, RASGRF1, RBBP7, RBM41, RBM42, RBM8A, RCN2, RER1, REXO1, RGS12, RGS3, RHOQ, RLBP1, RNF183, RPS25, RTKN, RUVBL2, RXFP1, S100A1, S1PR2, S1PR5, SARS2, SCIN, SCNN1A, SCNN1G, SCTR, SCYL1, SELE, SEMA3F, SEMA4D, SERPINB8, SERPINE1, SERPING1, SF3A1, SGK3, SH2D3C, SIGMAR1, SLC1A6, SLC25A6, SLC4A3, SLC8A1, SLC9A5, SMARCA5, SMARCD1, SMARCD3, SMC1A, SMC5, SMPD1, SNX5, SOD2, SON, SORL1, SOX9, SPAG8, SPRY1, SPTA1, SREBF2, SRGAP1, SRRM1, SSBP4, SSTR5, ST14, STC2, STK24, STK3, STK35, STK38, STRBP, SYNE1, SYNJ2BP, SYT9, TACC1, TACR1, TAMALIN, TAPBP, TBL3, TEAD4, TGFB3, THRB, TLR1, TMEM98, TMPO, TNFRSF11A, TNFRSF13C, TNFSF10, TNFSF8, TNIK, TOPORS, TRAFD1, TRDMT1, TRHR, TRIM2, TRIM32, TRIM63, TRMT2A, TSPAN15, TTC17, TTF2, TXNDC11, TXNIP, UBE2G1, UBE2J1, UBE2N, UBE2W, UBXN11, UCN, USP54, USP9X, UTP3, VCP, VDAC2, WASF3, WDR62, WT1, XAB2, XCL1, XK, XPC, ZBTB12, ZFPM2, ZNF227, ZNF581, ZNF655, ZW10

Column: s5_file_elac006.xlsx-Type1_both-Name
Caption: Click here for additional data file
Genes (561): AAMP, ABCC9, ACTR2, ACVR2B, ACVRL1, ADAMTS10, ADAMTS4, ADCYAP1R1, ADGRB1, ADGRB2, ADGRL1, ADIPOR1, ADIPOR2, ADORA2A, ADORA2B, ADRA1B, ADRA1D, ADRA2B, ADRA2C, AGTR1, AHNAK, AIF1, ALK, AMFR, AMHR2, ANGPTL1, AP4M1, APCS, ARHGAP1, ARHGAP15, ARHGDIB, ARID4A, ARL6IP1, ARPC1B, ARPC4, ARPC5, ASGR2, ATP6V1A, ATP6V1E1, ATXN7, AVPR2, BAX, BDKRB2, BEND7, BEX3, BICD2, BMP1, BNIP3L, C3AR1, C5, C5AR1, CABLES2, CALCRL, CALD1, CAPRIN1, CAPZA1, CASP4, CASR, CAT, CATSPER1, CAV2, CCL16, CCNB1, CCNB2, CCNC, CCNE2, CCNL2, CCR4, CD1D, CD226, CD28, CD3G, CD53, CD63, CD8A, CD93, CDC5L, CDCA3, CDH15, CDKN3, CELSR1, CELSR2, CELSR3, CENPB, CENPE, CFAP263, CHAF1B, CHCHD3, CHMP4C, CHRM2, CHRM4, CHRNA4, CKB, CKM, CKS1B, CLEC5A, CLIC1, CLK1, CMTM3, CNOT2, CNOT4, CNOT7, CNR1, CNTFR, CNTNAP1, COL13A1, COL8A1, COMT, COP1, COPS7B, CPSF1, CRHR2, CSF1R, CSF2RA, CSF3R, CSTA, CTSS, CUX1, CXCL10, CXCL11, DALRD3, DAP3, DBF4, DDR2, DEK, DGCR2, DIS3L2, DMAP1, DNAJC1, DNAJC3, DNMT1, DNMT3L, DNPEP, DOK4, DPYSL4, DRD1, DRD3, DRD4, DSN1, DTNBP1, DTX2, DTX3L, DUSP4, DXO, DYNLT3, ECT2, EDA2R, EDAR, EDNRB, EEF1B2, EID2, EIF2AK1, ELMO1, EMCN, ENAH, ENO2, EPHA1, EPHA2, EPHA3, EPHA5, EPHA7, EPHA8, EPHB1, EPHB3, EPHB4, EPHB6, ERBB3, EXOC5, EXOSC10, F11R, F2RL1, F3, FAM124B, FBL, FCGR3A, FFAR1, FGFR4, FHIT, FIZ1, FNBP4, FOXP1, FPR1, FTL, FUBP1, FXYD3, FXYD6, FZD1, FZD5, FZD6, FZD7, FZD8, GABBR1, GABRR2, GAD2, GAST, GATAD2A, GCG, GGA1, GKAP1, GLB1, GLRA2, GLUL, GMEB1, GMEB2, GOLGA4, GPC1, GPNMB, GPR37, GRIK1, GRIK3, GRM3, GSTM4, GTF2I, HAAO, HBP1, HCRTR2, HES1, HMG20B, HNRNPA0, HNRNPR, HOXA11, HOXB6, HPCAL4, HSBP1, HSD17B10, HSPB2, HSPB8, HSPBAP1, HTR1B, HTR1F, HTR3A, IFNAR2, IFNG, IFNGR1, IGF2R, IL10RA, IL13RA1, IL15RA, IL18R1, IL18RAP, IL1R1, IL1R2, IL2RA, IL3, IL33R, IL3RA, IL6R, IL7R, IL9R, IQGAP2, IRF7, ITGA2, ITGAL, ITGAM, ITGAX, ITGB1BP1, ITGB4, ITGB6, ITM2B, ITM2C, ITSN2, JAM2, KAT5, KCMF1, KCNQ1, KCNQ5, KCTD17, KHSRP, KIAA1191, KIF11, KIF1C, KIF20B, KIF23, KITLG, KLC2, KLF6, KLK1, KREMEN1, KRT17, LCOR, LDLR, LHCGR, LILRB2, LIMK2, LINGO1, LPA, LPAR1, LRP12, LRP8, LRSAM1, LTBP4, LTBR, LYL1, MAEA, MAFA, MAGEA1, MAP1LC3A, MAP1S, MAPK1IP1L, MATR3, MC1R, MC2R, MCHR1, MED28, MERTK, MGMT, MID1IP1, MME, MMP13, MMP9, MPL, MPP2, MPZL1, MRPL37, MTA1, MTF2, MTNR1A, MVP, MYOD1, NAGK, NAGPA, NAT14, NCDN, NCR3, NCSTN, NDRG1, NDUFA6, NDUFB9, NEFM, NES, NFKBIA, NFKBIZ, NHLH1, NLRC4, NOC4L, NONO, NOS1AP, NOTCH2, NOTCH3, NOTCH4, NPR1, NPY1R, NR1H2, NR2E3, NR2F6, NRF1, NRP2, NRXN1, NRXN2, NTRK2, NTRK3, NUDT5, NUP153, NXF1, OBSCN, OPRK1, OPRL1, OTX1, P2RY12, P2RY2, PACSIN2, PARP1, PAX2, PCSK6, PCSK7, PDCD2, PDGFRA, PDIA4, PDK1, PEX10, PFKM, PFKP, PHF10, PHLDA1, PHPT1, PIK3C3, PLXNA2, PLXNB1, POLB, POLR2D, POU2F2, PPA1, PPM1B, PPP1R10, PPP1R16A, PPP5C, PRDX3, PRKD3, PRLR, PRNP, PROS1, PSMA5, PSMB4, PSMC6, PSPC1, PTAFR, PTCH2, PTGIR, PTH1R, PTPRD, PTPRE, PTPRH, PTPRJ, PTPRM, PTPRN, PTPRN2, PTPRO, PTPRU, PTX3, PURB, PVR, RAB11FIP2, RAB6B, RAB9A, RAD18, RAE1, RANBP1, RAPGEF4, RASIP1, REN, RERE, RFC3, RFXAP, RGR, RHO, RHOB, RHPN2, RIN2, RMI1, RNF138, ROBO1, ROR2, RPL11, RPLP2, RPN2, RRBP1, RSRC1, RSU1, RTN4R, SALL1, SCMH1, SCN8A, SELL, SELP, SEMA5B, SEMA6A, SENP2, SEPTIN5, SETD7, SF3A2, SF3B4, SFI1, SFRP1, SHMT1, SIX1, SIX2, SKIL, SLC22A11, SLC6A3, SMAD9, SMARCC2, SMPD3, SNCG, SNTB1, SP110, SPART, SPMAP2, SPOCK2, SPTBN2, SSTR1, ST3GAL3, STAT1, STAT5A, STAT6, STK40, STOM, STRADB, STX7, SUGT1, SYT7, TACR2, TACR3, TAP2, TAX1BP1, TBPL1, TCF7L2, TF, TFAM, TFAP2A, TFAP2B, TFCP2, TFRC, TGFBR3, THAP1, THAP7, THBD, THOC7, TIE1, TLR3, TLR6, TLR8, TM4SF1, TMEM222, TNFRSF10C, TNFRSF10D, TNFRSF12A, TNFRSF13B, TNFRSF19, TNFRSF1B, TNFRSF21, TNFRSF25, TNFRSF8, TNFRSF9, TNFSF14, TNIP1, TNNI1, TOE1, TOX4, TP53I3, TPM3, TRAK2, TREM1, TREM2, TRIM11, TRPC5, TSPAN4, TSPAN6, TSPYL4, TSSC4, TUB, TXK, TYRO3, UBA2, UBE2A, UBE2O, UBE2V2, UBL4A, UCP2, UPF3B, UQCRB, UROD, USP33, VAPB, VLDLR, WARS1, WDTC1, WNT5B, ZBED1, ZBTB16, ZBTB25, ZBTB5, ZC3H7B, ZNF165, ZNF219, ZNF263, ZNF354A, ZNF408, ZNF426, ZNF579, ZNF746, ZNF775

Column: s5_file_elac006.xlsx-Type2_EoPE-Name
Caption: Click here for additional data file
Genes (295): ABCA1, ABCF3, ABL2, ACE2, ACTR1A, ACTR3, ACVR2A, ADAM9, ADCYAP1, AGT, AIP, AMOTL2, ANK1, ANXA1, ANXA11, AP3B1, APBA1, APOA1, AR, ARF1, ARHGEF11, ARHGEF12, ARRB2, ATXN3, AURKA, AURKB, BAIAP2, BID, BMPR1B, BRCA2, BRD7, BTBD2, BUB1B, CALCA, CAMLG, CAPNS1, CASP2, CASP7, CCK, CCL22, CCL25, CCS, CCT3, CCT7, CD2AP, CD79A, CDC20, CDH1, CDK2, CDK7, CDK9, CEBPB, CHFR, CHGB, CHMP1B, CHMP2B, CIB1, COL1A1, COL1A2, COL4A2, CPAP, CPE, CRMP1, CSE1L, CSF2RB, CTBP2, CTNND2, CTSB, CTTN, DAG1, DAZAP2, DBI, DLGAP1, DLL1, DNMT3B, DPP4, DRD2, DVL2, DVL3, EDN3, EEA1, EED, EFS, EIF3E, EIF3G, ERBIN, ERCC8, FADD, FBXW11, FGF2, FGFR2, FHL1, FLNC, GABPB1, GAS1, GATA4, GDF9, GHR, GHRL, GIPC1, GLI3, GNG13, GOPC, GPS1, GRAP2, GZMB, HBEGF, HDAC4, HERPUD1, HGF, HOXB7, HSP90AB1, HSPB1, HTR1D, HTRA1, ICAM1, IGF1, IKBKG, IL12RB2, IL16, IL6ST, INHBB, INPP5D, IRF1, IRS1, IRS2, ITCH, KCNA2, KHDRBS1, KIAA0513, KLHL20, KLK6, KPNA2, KRT5, LDOC1, LEPR, LIMK1, LIN7B, LMO2, LRP1, LSM5, LTB, MAD1L1, MAFK, MAGEH1, MAP1LC3B, MAP2K1, MAP3K7, MARK4, MAST2, MCM7, MEF2A, MEF2C, MEGF10, MLLT3, MMP1, MMP7, MRPL44, MVD, MYCN, MYOZ1, NBR1, NCAN, NCBP1, NDEL1, NEDD4, NEK2, NFATC2, NFKB2, NOLC1, NR1H3, NR3C1, NR4A1, NRDC, NTAQ1, NUMA1, NUP98, PARD6A, PDZK1, PEBP1, PER2, PIK3CD, PIK3R2, PIM1, PKD1, PLCD1, PLXNB3, PNKP, PPFIA1, PPFIA2, PRG2, PRKAR2B, PRKG1, PRKN, PRPF3, PRSS23, PSMA1, PTCH1, PTEN, PTGER1, PTGES3, PTGS2, PTPN13, RAB11A, RAB3A, RAD23A, RAD51, RANBP9, RASGRF1, RBP1, RELA, RING1, RINT1, RPP14, RPS10, RPS6KA5, RRAS2, RTN4IP1, RUNX1T1, RXRB, S100A10, S100A4, S100A6, SDCBP, SERPING1, SH3GL2, SHH, SIAH1, SIX3, SKP2, SNCA, SNRNP70, SNRPD2, SOD1, SORBS2, SORBS3, SOX8, SP3, SPARC, SPTB, SST, SSTR2, SSTR5, STAMBP, STX12, STX3, SYK, TAF11, TAMALIN, TASP1, TBL3, TBXA2R, TCEA2, TENT5A, TG, TGFBR2, THBS1, TIAM1, TICAM1, TLE1, TLR1, TNFRSF14, TNFSF11, TNNI2, TRIM23, TRIM29, TRPC1, TRRAP, TSC22D1, TSNAX, TTR, TUBB2B, TYK2, UBE2I, UBQLN1, USP13, USP7, USP8, VAMP2, VASP, WAS, WASL, WDR77, WT1, WWC1, WWP2, XAB2, XIAP, XRCC4, XRN2, YWHAH, ZFYVE9, ZHX3, ZNF638, ZNRD2

Column: s5_file_elac006.xlsx-Type2_LoPE-Name
Caption: Click here for additional data file
Genes (263): ACIN1, ACTN2, ACTN4, ADRB2, AKAP10, AKAP8, ANK2, APLP1, APTX, ARID3A, ARIH2, ASGR1, ATP1B1, B2M, BAD, BAG1, BLK, BLNK, BMX, BRD4, BRF1, CA2, CABP2, CACNA1A, CALCOCO2, CAPN1, CBFA2T2, CBX1, CBX2, CCR1, CD3E, CD48, CD5, CD72, CDC25A, CDC34, CDK5RAP2, CDKN2A, CERT1, CHMP2A, CLTA, CLU, CNTNAP2, COL4A3, COL7A1, CPNE4, CREB3L1, CRY1, CTBP1, CTSD, CTSG, DAB2, DDR1, DEDD, DHH, DIABLO, DLGAP2, DLST, DNAJC7, DOK1, E2F1, E2F2, EFEMP2, EFNA1, EFNB1, EIF2S2, EIF3F, EIF4EBP1, EMG1, EPB41L2, EPS15, ETV6, EVPL, EXOC7, F10, F2, F2R, FBXW7, FGR, FLNB, FOXG1, FUNDC2, GABARAP, GGA2, GGA3, GNAQ, GRID2, GRIK2, GRIN2D, GRK3, GSN, GTF2H1, GTF3C1, HAP1, HDAC5, HIPK3, HNF1A, HNRNPM, HOOK2, ID3, IGBP1, IKBKB, IL18, IL1RAP, IL2RG, ITGA2B, ITGB3BP, ITK, ITPR1, JAK2, JAK3, JDP2, JUNB, KLK3, KRT27, LEF1, LSM7, MACF1, MAD2L2, MAG, MAGEA4, MAP2K7, MAP3K11, MAP3K5, MAP4K4, MAPK8IP2, MAPT, MARK3, MED1, MED15, MED17, MEP1A, MLLT1, MLLT6, MRPS9, MYB, MYC, NCOA3, NEDD8, NFE2L1, NFIC, NFIX, NFKBIB, NID1, NPPA, NPY, NR2C2, NR5A1, NSFL1C, NSG2, NUDT21, PAFAH1B1, PAK1, PARD3, PAX5, PAX6, PDLIM7, PF4, PFN1, PIAS1, PIAS2, PIAS4, PIN1, PIP4K2A, PLAU, PLAUR, PML, PNMA1, POLR2C, POLR2E, POU5F1, PPBP, PPFIBP2, PPM1F, PPP1CA, PPP1CB, PPP1CC, PPP1R14A, PPP3R1, PRKCQ, PRKD1, PRPF6, PRTN3, PSMA3, PSMC1, PSME3, PTGDS, PTPN11, PTPN12, PTPRF, PTPRS, PTTG1, RAB35, RABAC1, RANBP2, RAP1B, RAP1GAP, RBBP4, RBL1, RBPMS, RCOR1, RELB, REST, RFC1, RGS2, RIPK2, RNF11, ROCK1, RPGR, RPS6KA1, RPS6KA6, RYBP, SAP30, SDC4, SELPLG, SGTA, SH3KBP1, SIRAL1, SLC2A1, SMARCB1, SMARCC1, SMG1, SOS1, SPTBN4, SSX2IP, STK11, STK4, STRN4, STUB1, STX8, STXBP1, SYNCRIP, SYNJ1, TAF10, TAF9, TGM2, TLX1, TNFRSF10B, TNFRSF4, TOPBP1, TP53BP2, TP73, TPD52, TRAF4, TRIM37, TRIM39, TUBA8, TUBB2A, U2AF2, UBE2E3, UBE3A, USF2, VCAM1, VDAC1, VHL, VTA1, WDCP, WHRN, WNT4, WNT7B, YES1, YTHDC1, ZFPM1

Column: s5_file_elac006.xlsx-Type2_both-Name
Caption: Click here for additional data file
Genes (417): A2M, ABL1, ACTB, ACTC1, ACTG1, ACTN1, ACVR1, AKAP9, AKT1, ANXA7, AP1M1, AP2A1, AP2B1, AP2M1, APP, APPBP2, APPL1, ARHGDIA, ARHGEF1, ARNT, ARPC3, ARRB1, ATF7IP, ATN1, ATXN1, AXL, BCAR1, BCL2, BCL2L1, BIRC2, BMPR2, BTRC, C1QBP, C3, C7orf25, C8orf33, CALCR, CALM1, CAMK2A, CASP1, CASP10, CASP3, CASP8, CAV1, CBL, CCDC85B, CCDC90B, CCL21, CCN2, CCR5, CD2, CD247, CD4, CD44, CD9, CDC25C, CDC37, CDK4, CDK5, CDKN1A, CEBPA, CEBPE, CEBPG, CEP126, CFL1, CHD3, CHUK, CLTC, COIL, COL2A1, COL3A1, COL4A1, COPB1, COPS5, COPS6, COXFA4L2, CREBBP, CRKL, CSK, CSNK1A1, CSNK1E, CSNK2A1, CSNK2A2, CSNK2B, CSTF2, CTNNB1, CXCL13, CXCR4, DDIT3, DISC1, DLG1, DLG4, DMD, DRAP1, DUSP23, DYNLL1, E2F3, EDN1, EEF1A1, EEF1D, EEF1G, EFNB2, EGFR, EIF2AK2, EIF2B1, ELP1, EP300, EPB41, ERCC3, ETS1, EWSR1, EXOSC4, EZH2, EZR, FEZ1, FGFR1, FGFR3, FLI1, FLNA, FLT3LG, FN1, FOS, FOXA2, FURIN, FXR2, FYN, GABARAPL2, GABPA, GADD45A, GADD45G, GAPDH, GATA1, GIT1, GLI2, GNA12, GNA13, GNA15, GNAI1, GNAI2, GNAI3, GNAO1, GNAS, GNB1, GNB5, GPRASP1, GRB2, GRK5, GRK6, GSK3B, GTF2E2, H2AX, H3-4, HCK, HDAC1, HDAC3, HDAC6, HGS, HMGA1, HMGB1, HMOX2, HOMER1, HRAS, HSP90AA1, HSPA1A, HSPA5, HSPA8, HSPG2, HTR1A, HTT, IARS1, ID1, ID2, IGF1R, IGSF21, ILK, IMMT, INSR, IRAK1, IRF4, IRF8, ITFG1, ITGA6, ITGB2, ITGB7, JAK1, JUN, JUP, KARS1, KIFBP, KIT, KPNB1, KRAS, KRT18, LCK, LCP1, LMNA, LRP2, LSM1, LSM2, LUC7L2, LYN, MAGEA11, MAP1B, MAP2K4, MAP2K6, MAP3K14, MAPK1, MAPK11, MAPK14, MAPK3, MAPK6, MAPK8, MAPK8IP3, MBIP, MBL2, MBP, MCM10, MDFI, MDM2, MED19, MED25, MED8, MED9, MEIS1, MET, NCAM1, NCF4, NCOA1, NCOA2, NCOA6, NCOR1, NCOR2, NDC80, NEK1, NFE2L2, NFIL3, NFKB1, NFYA, NGFR, NHERF1, NHERF2, NIF3L1, NME1, NMT1, NOS1, NOTCH1, NTRK1, NUDT18, OPRD1, OSGEP, PABPC1, PBX1, PCM1, PCNA, PDE6D, PDGFRB, PDPK1, PFDN1, PFN2, PHYHIP, PICK1, PIK3CG, PIK3R1, PIK3R3, PKN1, PLA2G4A, PLCG1, PLCG2, PLEKHF2, PLG, PLK1, PLSCR1, PNN, POLA2, POLR2A, POLR3F, PPFIA3, PPL, PPP2CA, PPP2R1A, PPP2R5A, PQBP1, PRKACA, PRKAR2A, PRKCA, PRKCB, PRKCD, PRKCE, PRKCG, PRKCI, PRKCZ, PRKD2, PRMT1, PROX1, PSEN1, PSEN2, PSMD4, PTK2, PTK2B, PTN, PTPN6, PTPRB, PTPRC, PXN, RAB1A, RAB27A, RAB8A, RAC1, RAC2, RACK1, RAF1, RALA, RAP1A, RAP2A, RASA1, RASSF1, RB1, RBL2, RCC1, RDX, RGS19, RHOA, RHOH, RIPK1, RNF19A, RNF2, RPA2, RUNX1, RXRA, RYR1, SAFB, SDC1, SETDB1, SH3GL1, SHBG, SHC1, SKP1, SLC2A4, SMAD1, SMAD3, SMAD5, SMAD7, SMARCA4, SMURF2, SNRPB, SOCS1, SOX10, SOX5, SOX6, SP1, SPG21, SPI1, SPTAN1, SRC, SRF, SRGN, STX11, STX1A, SUMO1, SUMO2, TBP, TEK, TES, TFDP1, TFDP2, TGFBR1, TJP1, TK1, TLN1, TNFRSF1A, TNNT1, TOLLIP, TP53, TRADD, TRAF1, TRAF2, TRAF3, TRAF5, TRAF6, TRIM24, TRIM27, TRIO, TRIP6, TSG101, TUBA1A, TUBA4A, TUBB, TUBG1, TYROBP, UBAP2L, UBB, UBE2D3, UBQLN4, UBR1, UNC119, UPF1, UPF2, USF1, UTP14A, VAV1, VCAN, VCL, VIM, WNT1, WWP1, XRCC5, XRCC6, XRN1, YWHAB, YWHAE, YWHAG, YWHAQ, YWHAZ, YY1, ZMYND19, ZNF446, ZNF512B
